Paper: PMC5460027 (part 5 of 6)
Gene lists read by software from the paper's tables and supplementary files (Rummagene). Names were converted to human gene symbols, whatever the organism studied; row order is not kept.

Column: ncomms15580-s4.xlsx-Sheet7-Unnamed_1
Caption: Supplementary Data 3Summary of MiSL pipeline parameters for all MiSL relationships
Genes (1771): LDHD, HAT1, MFSD1, SCG2, LATS1, EI24, GK5, MCM2, MSRB2, YJU2, NEURL4, CHUK, KLF8, ANKS6, BCR, VPS11, PHF2, PIKFYVE, P2RX5, FARSB, MSH4, ZEB1, KTN1, PBLD, GRPEL2, ATPSCKMT, ASPG, MBD2, RPS14, NDUFAF1, GBF1, XKR8, GNAQ, HPS4, TEX10, TCEAL7, ZNF41, EIF5A, RBP3, RPL14, MIDN, ACSM5, NME9, MSX2, NCK2, QRSL1, PPP2R2D, POLDIP3, CPEB4, CSDC2, BID, RCOR2, NAV3, DNAJA1, DCTN5, BICD2, CEP57, GGA2, CHEK2, STUB1, USP28, CHURC1, COX7A2, PPIF, WDR59, ATR, RBBP9, PSME3IP1, PARP14, UPRT, C8orf58, ZNF674, DICER1, CROCC, GPR132, PLPP5, PATZ1, GPR137, MPRIP, PPP1R7, THYN1, MTMR3, POLQ, EPN2, RPA1, XPNPEP1, MPDU1, BAHD1, DDX17, TRIM68, CDCA8, USP9X, BTRC, CTBP1, SNAPC4, DPH6, RPUSD4, BDP1, BTAF1, CNOT6, UCK1, FRAT1, MRPL23, ENTPD7, CIRBP, RBM25, FRRS1L, MS4A2, COG4, SPIN3, ZNF408, BUB1, DCTN6, WRN, GRAMD4, TMEM181, LRRFIP2, FAM199X, BTBD6, NASP, KDM1B, TTC8, NUDT21, SNX15, FOXRED2, NFXL1, PWWP2A, SH3GL1, LEPROTL1, TUG1, UBR4, GTF2H2, LRRC37B, TRNT1, FTSJ1, ATPAF2, LRRFIP1, TRAPPC13, CCDC39, CLCN6, SMG1, SHF, EMP1, TBC1D22A, PHF5A, TLE2, SGTB, SENP7, KPNA5, PLK2, RPL7A, RELA, SLC33A1, TMEM135, TFAM, GRK5, PHF23, PGRMC1, CCDC14, WFDC1, APOO, KLRC4, PANX1, ZC3H7B, RPS3, DIMT1, PTBP3, NF2, NFAM1, FDX1, ABCB10, PROS1, ZBTB43, MCM3AP, ISYNA1, EIF4A1, EXOC6, CMIP, JRKL, BEST1, VDAC3, ZNF821, EID1, C3orf62, ADAT1, MRTFA, UHRF1, TOPBP1, RSPH3, SRM, RPL39, KLRK1, ATP7A, PRMT7, SMC3, MTCP1, RABGAP1, RPS6, MIEF1, UBE3D, SYNE1, TSNAX, IDH1, MRPL54, GBP5, DISC1, COX10, TTLL1, TAB3, SLF2, NANOS1, FARP2, PCGF5, TMX4, WTAP, INVS, PIK3C3, RNF146, ACTR3, WAPL, TMX2, DNAJC10, SLC35F5, SERPINE2, SNAPC3, TMEM123, TTF1, DUT, GNAI2, RPS13, KPNA1, ZNF320, RPS6KL1, DCTN4, NT5E, MBD4, CLTB, RC3H2, CLTCL1, INPP5B, PICALM, ERO1A, EIF4ENIF1, ZNF625, AKAP10, AMER1, MRPL44, POLR3D, ARL2BP, MRPS27, SHOC2, ARMCX5, CAPN10, DCTD, DMXL2, ST13, CWC22, SIAE, ZFP1, TMEM132A, ZCCHC7, NUP93, CABIN1, SLC7A6OS, ARHGAP32, GALT, MRM1, ATP8B1, RPAP1, RALGDS, ADPRS, GAL3ST1, TMEM218, NOP10, BRD8, PRR22, GLRX3, TNS1, IL17RA, CDHR1, CCDC78, FUBP3, CAPN1, SPATA7, DPAGT1, STIMATE, RPS15A, MPST, PDCL, CLEC16A, TDP1, GHITM, RANBP6, MCPH1, CCT6B, NCBP1, TCEAL4, SLC68A1, SLC4A11, ZDHHC6, ZC3H12C, TSC1, TRIM23, ATG10, SNX18, LMO4, AGPAT5, MAPK1, DDX6, TANC1, MYCL, SEC23IP, EIF3D, TK2, CAPS2, CLNS1A, LRRC58, TMEM184B, RPP25L, HPS6, DLG5, FCHO2, PEMT, ASF1A, PDCD11, NUDT2, TMEM39B, CUL5, CTCF, ZNF770, ZPR1, ELF4, NT5C2, VHL, LNP1, DDX21, TM7SF2, PCNX1, ZNF830, NSDHL, LONRF1, SRR, PJA2, CCDC117, CSNK1G3, PDCD2L, TLE5, ERP44, TMOD3, H6PD, DOLK, ANAPC16, RNF217, ZNF510, DCAF4L2, ZNF500, THAP11, NUDT13, TPMT, DCAF10, DBN1, PKNOX2, R3HCC1, PRSS3, MAGED2, ARL6, FBXO42, TTLL5, RPL17, ACY1, ZNHIT3, TOLLIP, GFM1, PRH2, HDLBP, RBPJ, CELSR1, DDX19A, TRIM8, DMBT1, COMTD1, ELP2, OXSR1, ELF1, TRAF1, GPAT4, NUMBL, GPRASP2, DUOXA1, STK25, TGFBR1, GABARAPL2, TSPAN15, TRUB1, JOSD1, DPM2, CBS, USP51, ETS1, SLC16A1, ECD, LCMT2, RPL5, ZNF611, RGS3, MYH6, PARP4, YTHDC2, TENT4B, MAP1LC3B, PPP3CC, VPS4B, HMBS, BAG1, FRMPD2, CCL13, GINS3, USP47, TSG101, ARMC1, ARCN1, C5orf24, SMPD3, MINPP1, ZNF442, RGS9BP, IMMP1L, TBC1D9B, DNTTIP2, COPS4, ABHD14A, MAN2A1, PDE12, RCC2, LCAT, DESI1, ATP2C1, RUFY4, FHOD1, SNX21, HEY2, DNAJC13, TEKT2, ZCCHC2, AK9, TCF7L2, USP19, PNRC2, RAD50, NAP1L4, RMND5B, COX4I1, MAP2K4, SEL1L, TAS1R2, TRIM16, CFDP1, AP5M1, TUSC3, ZNF578, TBC1D12, ALG1, PHACTR1, DPH1, TMOD1, RPS24, CPXM1, MELK, TMEFF1, RHOBTB1, SGSM3, ZNF555, EEF1A1, GTF2F1, INPP5E, IPO7, LARP1, FH, VTI1A, ATE1, ZMAT3, ZNF319, ZNF823, MTF1, AQR, LYPLA2, DNAJC12, RCL1, SURF6, PTEN, DUSP18, ZNF738, MLKL, SAAL1, CUL3, ABITRAM, TKT, DDOST, TMEM126B, NUCB2, SLC71A1, VPS26A, PCDHGC4, PRCP, EIF3F, HOXD9, ZCCHC4, BEND5, RTN4IP1, MEX3C, PSKH1, EHMT1, MOSPD2, C2orf76, DCX, UBE4A, THUMPD3, TPST2, REEP6, CBY1, PLEKHG1, FOXO3, DHX32, WDR48, EHBP1L1, MCTS1, RNF26, GPD1, NSD3, ASAH2B, POLL, NICOL1, SPEN, PARVG, SMC5, ACTR1A, EXD2, GSN, CARMIL1, RASA2, NEURL1B, ARL13B, TAF1B, EDC4, SMC4, TAF7, PDE6G, OSBP2, PPP2R5E, RRAGA, SREBF2, GRIPAP1, TASOR, FAM13B, SLC7A6, REXO2, AP2B1, SMAD4, TBC1D13, ERBIN, ASAH1, NPM1, REPS1, NAA30, HDAC2, MSMP, RHOT2, CPEB3, SEC61B, ZNF195, UBXN7, INPP5A, EIF2AK2, CREBZF, CTR9, SF3A1, KLHL9, ADAM28, ZNF233, TOR1B, SMG6, GABARAP, NSD1, TBL1X, TTC39C, FBN1, TMEM185B, MTHFSD, AGAP5, SPHK2, PTGER3, ATP6AP2, SUV39H1, NUP88, TCEAL5, KDM4C, ADCY8, ANK3, H2AX, CCNH, AP1B1, GPX1, SLC66A1, COL8A2, RWDD1, PLXNA1, TSSC4, DNAJC24, TTI2, KLRC3, PAPPA, ARHGAP45, NSMCE4A, ANP32B, KCNMA1, FLVCR2, UBR7, CEP43, BCAR1, TTC13, MICAL1, PRPF40A, TAS1R1, SLK, ARID5A, TFDP2, TYSND1, TOGARAM1, RYK, YIPF5, PRX, NDUFAF2, SLC38A1, EXTL3, FBXL4, CEP152, ODF2, SPRED1, FOXE1, BMI1, TRIM3, CLN5, EED, INTS10, UPK2, MAPK1IP1L, RPL18A, KATNB1, SNRPN, TLR9, MMP16, TSPAN14, FUT4, GLIPR2, CUTC, TRAP1, TOP3B, FDXACB1, C9orf78, TTC9, MAP7D3, PARP8, ZBTB17, GIN1, EIF4E2, RAB14, GPRASP3, MACROH2A2, HARS2, MKKS, MAML2, SLC7A5, PCSK7, G2E3, DCPS, RBM3, NABP1, USP20, RAP2C, MAFF, TRMT10B, SLC12A4, AATF, LZIC, UBAP1, NAGA, TARDBP, SLC15A2, ESRRA, CCDC134, PMPCA, EXOSC2, CHMP5, PRMT3, ADAMTS15, MIIP, PIP4K2A, USP43, FXR2, DPYSL4, COPS2, ACAD8, MICALL1, TRIM14, TACC2, SYNE2, FTO, HDAC4, WASHC2C, TNFRSF10B, PRIMA1, UBE2G1, PALM2AKAP2, CDC50A, PLIN3, PLA2G6, TOP3A, FEN1, ZNF836, HSD17B4, ZNF221, SRPRA, EGLN2, DZIP3, PES1, ANKRD49, ST14, ZBTB5, RAB11FIP2, UBE2D1, STX18, LIMS1, C2CD3, VBP1, LRSAM1, ATXN10, EXOC5, NUDT16, UPF3B, NUS1, MRPS2, SIX2, ZNF468, IARS1, ARFIP2, RIPOR3, ZDHHC2, TMEM50A, ITPRIP, CSNK1E, FAM13C, PLCXD2, UBL4B, SLC22A4, TMEM250, CYP2R1, TXN, DCLRE1A, NLRX1, KDM6B, VAV2, SLC35A1, ZNF263, EML5, WDR81, POLR3H, NCOR1, CHMP7, RUNX1T1, WWOX, ENTPD5, DDX50, KLHL13, FBXW9, STOML2, UGCG, VPS26B, BLOC1S6, TSHZ2, DDX3X, KIFC3, PEX16, CSNK2A2, RETREG1, CYTH2, KRABD4, CEP63, CHML, PAN3, EEF1B2, SECISBP2, C1GALT1C1, PHF13, RPL26L1, BCCIP, ZNF701, NET1, TRIOBP, TENM4, POLE2, MUL1, SLC2A11, ZC3H18, TTLL12, ARFGAP2, RSL1D1, VPS8, ANKRD17, IDS, SMTNL1, PCDHGA1, DND1, SIRT1, CDON, CRYAB, DBR1, EIF3L, DRG2, SLC12A6, BRD3, SLC35A2, ZZEF1, TOB2, TRNAU1AP, NDUFS3, MTRF1L, NOL4, CD47, CRB3, PREP, DTWD2, DACT1, ATG4A, MORC2, RUFY2, MAPKAPK3, DHX38, JMJD1C, PHF3, IPO11, SETD6, DNALI1, WRNIP1, WASHC2A, STXBP5, SMARCB1, PNRC1, FAM120A, PEX12, EID2, SCYL1, GNA14, ZDHHC16, MYO5C, NACC2, SPRY2, TAB2, TSLIG1, HLCS, TRIP11, MORN4, PEF1, GPLD1, FGFR1, DEPDC5, CIZ1, TRIM35, UBTD1, PCDHA11, MAP7D1, PGM3, APTX, PPIL4, OVCA2, SGO2, DCUN1D1, BCLAF3, TAPT1, RNH1, SRP14, ZNF443, ENTR1, GABRR2, ABCD4, USP8, ICMT, EXOC8, GULP1, NSA2, PSMD5, CUL4B, SOCS4, AKR7L, FKTN, INSYN2A, CHID1, INPP5K, MLEC, SRP19, SRXN1, GMFB, ENO1, CARS1, SHLD2, TFPT, TCP1, MTARC1, GPR63, GGT1, HDDC2, HSPA4L, TDRD7, ZNF778, HAS2, ERCC6, SLC38A6, EIF3J, BMPR1A, GPC6, DNAJC11, SORL1, DFFA, ZFP91, MRNIP, PHYHIPL, SYK, AKIRIN2, AFG1L, SAMD13, MAPK8, HECTD2, RGMB, NLE1, TRAF3IP2, STEAP3, NUDT7, SCML1, RAB24, RUVBL1, DCAF4, CAPRIN1, CAT, TFIP11, DRC3, BAP1, MMP15, TMPRSS13, SCARF2, SMCR8, ABRAXAS2, DSCAML1, NEIL2, SASS6, PIK3R1, SNAP23, RPS23, SFXN1, RPL35, UBE2J1, ARHGAP22, MTREX, TTC14, GNB4, MCM9, ABCB6, NUP210, FEM1A, RNF168, ARHGEF7, SEC24D, CORO7, KAT5, GNL2, CLCN5, GGA1, SFXN4, RNGTT, ICAM4, RHOBTB2, EXOSC10, USP54, NFRKB, RIOK2, TMEM154, LRRTM3, UCHL3, RPS25, ZNF597, CFAP68, AGMAT, SHISA9, HSDL1, CCDC88B, ACBD3, FDFT1, COG7, PFN1, GNL3, IFNE, TTC38, MBD1, MED11, FBXO44, GTF3C5, TOR1A, RNF207, ACTL6A, MFN1, AFG2B, ZFYVE27, GTF2E1, TOMM5, SH3BP2, NIFK, ZFP28, TMEM87A, PIK3IP1, DHFR, MTF2, TNRC6B, MAD2L2, CYB5R3, FIG4, MFN2, PLD6, CCDC6, PCDH15, NDUFA10, SLC30A7, EEF2, GFRA1, CENPT, METTL8, GTF2H1, CMTR2, RNF166, RAD23B, CFLAR, PAF1, RNF122, ATG12, NR1H2, LSM1, ZNF79, SLC31A1, TUBB4B, RIF1, CWC27, PSMB1, PGD, SPOCD1, PARG, SHROOM2, MAP3K2, ANKRD10, GLIS1, PRKCD, TXNL1, RPS4X, DRG1, SORBS2, POLR1E, API5, UBA5, DHDDS, PFAS, PDIA4, HMGCS2, ZNF438, ARHGAP42, MADD, NUDT18, NWD1, MVD, TTC12, TSLIG3B, LSM10, CGRRF1, MAPKBP1, SCAMP1, CXXC1, TAB1, ATG5, NOLC1, DNAJC16, MMP7, RPL3, FAU, POFUT4, NEK9, DDX31, CCDC18, OGA, TMEM41B, SERPINB8, VPS18, RMND1, COQ9, TMED5, ANXA7, HACD4, SMNDC1, SENP5, GYS2, AHNAK, ZFPL1, PARVA, FBXW2, RNF14, NAA35, PFDN1, ROCK1, TFAP2E, FUT5, ZDHHC3, IGF2R, ZNF292, MBTPS1, ADAT2, IFT74, SLC39A6, ARHGAP12, USP22, TIMM10B, SPATA21, CKAP2, DOP1B, OSGIN1, UBXN8, THAP12, C3orf38, ALG13, ZRANB1, GINS2, OSR1, ESRRG, TAF1C, NOA1, ZNF430, ARL2, TMEM9B, PCDHGC3, RAPGEF1, DNAJC17, FKBP15, PPA1, SSRP1, ZNF737, PRDX3, MAN2B1, VAPA, SIRT6, STIM2, ATP13A3, GK, AKAP6, EFHD2, FSD1L, PDZD7, CDC42BPA, TAF3, ZNF202, EMC4, CCDC112, CMTM6, MBTPS2, SLC35B3, XPNPEP3, SNX14, POLK, VRK1, CDK5, POLI, STX7, CCDC138, ECE2, PRELID3A, RPE, ATP6V0D1, IFT54, EPC1, TXNDC11, PEX26, FUNDC1, NOL12, TERF2IP, PSMA3, RMI1, SLC44A1, SGPP1, BIRC2, DTX4, NPPB, UBIAD1, CHTF8, TNKS2, GOT1, MED17, PIGW, HERC2, ZHX2, GFOD2, FBXL15, PLEKHM2, TNKS, ZNF57, SLC35D3, ASCC3, TALDO1, GOLGA5, CNOT1, PUS7L, MON1B, ZNF346, FANCC, KARS1, PARK7, PCSK1, XRCC6, ANKFY1, SRRD, PHLPP2, ATP6V1G1, PLPP6, COPB2, TUBGCP4, CAPN9, INSYN2B, FBXO3, TSTD2, MRPL17, DCTN3, GALNT16, MTMR7, FBXO7, NR2C2, TSR1, AGAP4, MLH3, LYST, MASP2, VPS13D, TAF1D, CHMP1B, SF1, TPP1, POLR2D, PTP4A1, FAM86B1, PAK3, FFAR2, DIS3L2, IKZF5, MICAL3, SWAP70, ASB6, HMG20B, GPX7, PCDHGB6, CASP3, AMMECR1, PASK, YAP1, TMEM208, RAB18, TMEM201, CHPF2, ASB1, TNFRSF1B, EMC8, NAT10, PRPF4, ABCC4, H1-0, ERCC4, POLE3, VPS13A, ARMC8, DENND5A, GEM, TLN1, USP10, NFE2L2, OSTF1, SAR1B, ARL5A, ZNF135, SAMM50, ALAS1, ZNF343, VPS39, EEF1AKMT2, AP3M1, ZNHIT2, SMU1, SSNA1, AARS1, KIF2C, TOM1L2, CCDC82, ZNF563, MRRF, SYNJ2BP, EBP, HMGCL, AFAP1L2, SPC25, VDAC2, FBXO34, GMIP, SLC23A2, FICD, DNAL4, KIF5B, ZBTB6, ZNF19, NUMB, NANOS3, NBPF3, KLHL5, PRPSAP2, NUP188, CHD3, MTERF4, AGAP1, NANS, CREB1, FBXO27, LSS, GPR137C, KDM4B, WFIKKN1, MYBBP1A, EXOSC6, NUDT12, ADAMTS2, CDKN3, ACTN1, CETP, NOC3L, SAMD1, GRIK3, SEPSECS, MAPK7, CAMSAP1, PCNX2, QSER1, ZNF142, MED25, NCOA4, MED7, DENND1C, SEC61A1, NAA15, RPL26, LRRC8D, RFTN2, FOXRED1, AIG1, RSPRY1, SIDT2, ERGIC2, RBM22, SLC39A3, NFX1, PPARA, DENND10, INTS9, CNOT7, PPIP5K2, HMBOX1, RPS15, ACSF3, OSBP, PAWR, BUB3, NARS2, SOCS6, ZBTB25, SPCS3, GIGYF2, TBC1D10A, ZBTB24, STK17B, DNAJB12, C1QBP, PCDHAC1, IKBKB, PDCD5, TXN2, PECR, MAMLD1, SPINT1, PAPSS2, SMYD4, HYOU1, ME2, MED22, TMEM231, CNNM2, COX15, EAF2, CCNYL1, XPA, GNPNAT1, ADAMTS6, DUSP4, TTC28, SH3BP1, ZNF808, CLEC4A, ZNF799, NFKB2, PLSCR1, ZDHHC7, FLRT3, AGTRAP, CDH13, PSMC6, MRPL43, EIF3M, ABCB7, MCAT, OPHN1, RALBP1, CEP170, EIF3I, MTMR9, EIF2S1, ZBTB44, NRXN2, NFIB, PAFAH1B1, SLC35E4, REXO4, MTPAP, FANCM, MEIS2, BCL2L13, GRHPR, FOXD3, C5orf22, HMGXB4, PDGFB, MPHOSPH9, PEX14, EIF3A, EARS2, ACAP2, GTF2F2, TRMT6, NFIX, RABEP1, ARFIP1, NOL6, MRPS16, RAB15, MTG1, CROT, RHOA, MAP3K13, PM20D2, KLHL28, AGA, LCOR, MCUR1, ZNF28, DUS2, CEP97, HMGB3, SIK3, MID1, TOMM70, RAD17, MTHFR, GALNS, WDR55, ZNF354B, RRP9, ATG2B, TLE6, RPP30, TUBGCP2, HSP90AA1, GLE1, CDCA7, OSBPL5, CCSER2, ABCC5, TP53BP1, TGIF1, AP3B1, SYNRG, PLK4, BRCC3, ERI2, PIAS4, CWF19L2, HAUS1, GMPS, TSPYL1, NKTR, HNRNPH2, EIF4EBP2, METTL6, TLX1, SLC49A4, PIK3R4, CERT1, CPNE4, OTUD4, LAP3, ACTR8, LARGE1, MCC, TTC19, SPIRE1, EML1, DVL2, PARD6A, PLGRKT, ANKRD6, PDHX, PLAA, PUS3, EHD1, PTCH2, SKA1, UBE2R2, PMM1, SNU13, SH3BGRL3, HERC4, PLOD1, GPR107, RPUSD2, PARD3, CASP9, CSTF2T, PRUNE2, DCAF12, RPL29, GALE, RNF44, LGALS8, MIB1, WDR44, LYG1, CARS2, UBE4B, SPAG7, KLF16, B9D1, NDUFA6, STARD4, FAM89B, MBLAC2, PCF11, DOLPP1, RARS2, TERF2, MANEAL, P2RX4, CCDC90B, HDHD5, DDI2, ACD, SENP3, PRR5L, MYBL1, RNF141, BCL9L, COMMD3, ACAT1, TIRAP, FAM120B, SLC38A7, CAMK4, DDX41, LRP11, PGAP2, PRPF8, FYRD1, COL11A1, POLR2F, RBM7, AFDN, PICK1, CCNC, STS, FBXL5, CTNNBIP1, NCBP2, DOP1A, PIGN, ATMIN, TM9SF3, GNG10, FUCA1, TRAF2, RAI1, PTPRE, CD81, KLF7, PPP6C, MRC1, HARS1, SUPV3L1, MYH14, THOC5, NUP98, HMGXB3, LYRM2, NDST2, CRK, CHST3, NUP50, SEC24C, ASTE1, CEP120, NF1, RNF185, UBE2D2, RSRC1, SORD, SIGMAR1, PHRF1, ZNF600, ENDOD1, CHADL, TP53, FA2H, HOXD8, IK, TOPORS, ZNF174, BUD13, AP1G1, DDX19B, ULBP2, PABPC4, APC2, HINFP, POLR2C, ZUP1, FBXW4, MRPL18, SMAD2, RASSF2, FUT8, AASDHPPT, BTF3, GLT8D1, STC2, RTF1, GTF3C4, AGTPBP1, GOLM1, RWDD2A, DEAF1, CASZ1, MTSS2, NFATC3, PPID, LSG1, NPAT, TIAL1, ADGRG6, RDX, DUS3L, DERL2, MRPS15, PPM1F, SERINC4, MAK16, WAC, IFT46, KIF24, CDC14B, SP3, PROC, GRK3, SAR1A, ZNF354C, CDH2, DYM, TSPO, GABRE, HDAC6, PITPNB, TBC1D17, SBF2, FKBP7, MMAA, MTMR2, FAR1, ZW10, LMAN1, RPL12, RECK, SMIM15, PDZD8, BAG5, ZNF441, STK11, MN1, ABL1, SLC35A5, TMEM161B, INPP5F, FLII, PITPNA, CHST9, EXD3, RPL36, MYO5B, STING1, VAMP2, ERCC8, TBP, KLHDC4, DR1, TLR4, SRFBP1, PNPLA3, C9orf85, CWF19L1, GCSH, MLYCD, RALGAPA2, TRAPPC4, STK10, ERICH1, CNTROB, ATP5MK, FBXL17, PHAX, CAMK2N2, THUMPD1, TMUB1, FAF2, MTOR, HSPA12A, XPO1, NAIP, XPO7, ZNF439, REEP4, KBTBD3, COPS8, ZNF24, APLP2, HMGCR, CBL, NPHP4, SGMS1, PELI2, MYO1C, SIPA1, CISD1, PSMC3, SLC25A51, ARL6IP6, ZNF75D, CIAPIN1, GANC, PANK3, UBAP2, GNG2, TWF2, MAPKAP1
